Paper: PMC8126089
Gene lists read by software from the paper's tables and supplementary files (Rummagene). Names were converted to human gene symbols, whatever the organism studied; row order is not kept.

Column: main.pdf-4-Category
Genes (8): C4A, C2, C6, C7, C12orf57, C5, C9, C3
